Paper: PMC8963807
Gene lists read by software from the paper's tables and supplementary files (Rummagene). Names were converted to human gene symbols, whatever the organism studied; row order is not kept.

Column: fvets-09-840202.nxml--Unnamed_0
Caption: NCBI database using Primer-BLAST (https://www.ncbi.nlm.nih.gov/tools/primer-blast/ last accessed 29th January 2019) and are shown in **Table 1**  Primers of the housekeeping genes (GAPDH, glyceraldehyde 3-phosphate dehydrogenase; SDHA, succinate dehydrogenase complex flavoprotein subunit A) and primers of fatty acid metabolism-related genesHousekeeping genesGAPDHSDHAGenes of interestACADLCPT1AGPAMSCD1ApoBPLN5SREBP1c
Genes (6): SDHA ACADL CPT1A GPAM SCD GAPDH
